Paper: PMC4823931 (part 3 of 6)
Gene lists read by software from the paper's tables and supplementary files (Rummagene). Names were converted to human gene symbols, whatever the organism studied; row order is not kept.

Column: cddis20161x4.xls-b-Ensembl
Caption: Click here for additional data file
Genes (1463): AAMDC, ABCA6, ABCA8, ABCA9, ABCC4, ABCF2, ABLIM1, ABR, ABRACL, ABRAXAS1, ACAD9, ACAT2, ACCS, ACOT7, ACOT9, ACTA2, ACTB, ACTG1, ACTG2, ACTN1, ACTN4, ACTR10, ACTR1A, ACTR2, ACTR3, ACTRT3, ADAM19, ADAMTS12, ADD3, ADGRA2, ADGRE5, ADGRG6, ADGRL4, ADK, ADORA1, ADSL, AFAP1L1, AFAP1L2, AFF3, AFF4, AGA, AGL, AGO1, AGPS, AHNAK, AIFM2, AJUBA, AK2, AK5, AKT2, ALDH1B1, ALDH4A1, ALG13, ALG14, ALKBH8, ALPK2, AMIGO2, AMOT, ANKMY2, ANKRD13A, ANKRD35, ANLN, ANP32A, ANPEP, ANXA1, ANXA11, ANXA2, ANXA3, ANXA6, AP1M2, AP1S1, AP2B1, AP2S1, AP4S1, APBA2, APH1A, APLF, APOBEC3F, APOBEC3G, APOL2, APOL3, APPL1, APPL2, ARB2A, ARF3, ARHGAP18, ARHGAP22, ARHGAP29, ARHGAP31, ARHGAP35, ARHGDIB, ARHGEF2, ARHGEF6, ARID5B, ARMC6, ARNT2, ARPC1B, ARPC2, ARPC4, ARPC5, ARSJ, ASAP2, ASB1, ASB8, ATF5, ATF6, ATF7IP, ATG10, ATG7, ATL3, ATP1B1, ATP2B1, ATP2C1, ATP8B1, ATP9A, ATPSCKMT, ATXN10, AXL, B3GALNT1, B3GNT5, B9D1, BAG2, BCAP29, BCAT1, BCCIP, BCKDHB, BCKDK, BCL10, BCL2L13, BCL7C, BCLAF3, BDKRB1, BEND6, BHMT2, BID, BLOC1S1, BLOC1S2, BLVRA, BMAL2, BMP1, BMP2K, BMPER, BMPR1A, BMPR2, BNC2, BOK, BORCS7, BORCS8, BPHL, BPNT1, BRCC3, BST1, BTBD10, BTBD3, BTBD7, BTN3A3, C12orf43, C12orf75, C1QTNF7, C1orf54, C3orf38, C5orf24, C8orf34, C8orf58, CABLES2, CACNA1A, CACNA1H, CACYBP, CALD1, CALHM2, CALHM5, CALM1, CAMK1, CAMK2G, CAMSAP2, CAND2, CAP1, CAP2, CAPG, CAPN2, CAPNS1, CAPZA1, CARD6, CARD8, CARD9, CARHSP1, CASD1, CASK, CASP8, CAV1, CAV2, CAVIN1, CAVIN2, CAVIN3, CBR3, CBS, CBX5, CC2D2A, CCBE1, CCDC102A, CCDC167, CCDC50, CCDC71, CCDC8, CCDC80, CCDC81, CCDC88A, CCDC90B, CCDC92, CCL2, CCND1, CCNL2, CCT2, CD109, CD200, CD44, CD58, CD9, CDC14B, CDC42, CDC42BPA, CDC42EP3, CDCA7L, CDH2, CDK6, CDKN2A, CDKN2B, CDS2, CEBPG, CEMIP2, CENPI, CENPU, CEP112, CEP128, CEP15, CEP41, CEP55, CEP78, CEP89, CERKL, CES2, CFI, CFL2, CHD1L, CHD3, CHD4, CHEK1, CHML, CHMP1A, CHMP3, CHMP6, CHN1, CILK1, CKAP2, CKB, CLDN11, CLHC1, CLIC3, CLIC4, CLIP3, CLMB, CLTC, CMKLR2, CMTM3, CNN2, CNN3, CNPY4, CNTLN, CNTN3, COA6, COBLL1, COL11A1, COL1A1, COL3A1, COL5A1, COL5A2, COMMD1, COMMD4, COMMD7, COMMD9, COPG2, COPRS, COPS6, COPZ2, COQ3, COQ6, CORO1C, CORO2B, COTL1, COX20, CPA4, CPPED1, CPSF6, CRACR2A, CREB3L1, CREM, CRLF3, CROT, CRYZ, CRYZL1, CSTB, CSTPP1, CTDSPL, CTHRC1, CTNNAL1, CTNNBIP1, CTNND1, CTPS2, CTSC, CTSZ, CTTN, CTTNBP2NL, CYB5B, CYB5R2, CYFIP2, CYP2U1, CYP4V2, CYRIB, DAP, DAPK3, DARS2, DBI, DBN1, DBNL, DCAF13, DCAF6, DCBLD2, DCLK2, DCTN5, DCTPP1, DCUN1D4, DDA1, DDAH1, DDHD1, DDHD2, DDIAS, DDX60, DDX60L, DEF8, DENND1B, DENND2B, DENR, DESI1, DFFA, DGKZ, DHCR24, DHCR7, DHFR, DHRS1, DHRS12, DHX57, DHX9, DIAPH1, DIAPH3, DIO2, DLC1, DLD, DLG1, DLG3, DMAP1, DNAH14, DNAJB1, DNAJC15, DNAJC17, DNAJC18, DNALI1, DNM1, DNMBP, DOCK1, DOCK10, DOCK2, DOCK6, DOCK7, DOCK9, DOP1B, DPYSL3, DRAM1, DRAP1, DROSHA, DST, DTD1, DTNA, DTX3L, DYNC1LI1, DYNLL1, DYNLT2B, DYRK2, DZIP3, E2F7, EBNA1BP2, ECD, ECHDC2, ECHS1, EDA2R, EDEM1, EEF1AKMT2, EEIG2, EFCAB11, EFHD2, EFNB2, EGR3, EHBP1L1, EHD1, EHD2, EHD3, EHD4, EIF5B, EIF6, EIPR1, ELOVL1, ELOVL6, ELP6, EMC8, EMILIN1, EML1, EML4, EMP1, EMP3, ENAH, ENC1, ENSA, EPHB4, EPS8L2, ERAP1, ERAP2, ERCC1, ERCC2, ERCC8, ERF, ERG28, ERLIN2, ESCO2, ESYT1, ESYT2, ETNK2, ETS1, EVA1A, EWSR1, EXD2, EXO5, EXOC6, EXOC7, EXT1, EXTL2, EZH2, EZR, F2R, F2RL1, FAABTP, FABP4, FADD, FAIM, FAM111B, FAM13A, FAM161A, FAM171A1, FAM185A, FAM241A, FANCL, FANCM, FAP, FAR2, FAT3, FAT4, FBLIM1, FBN2, FBXL2, FBXO28, FBXO9, FCHSD1, FDPS, FECH, FER, FERMT1, FERMT2, FERRY3, FGF1, FGF5, FGFR1, FGFR1OP2, FHL3, FHOD1, FHOD3, FIBIN, FIBP, FIGNL1, FILIP1L, FJX1, FKBP14, FKBP1A, FKBP3, FLII, FLNA, FLNB, FLNC, FLOT2, FLT1, FMN1, FMN2, FN1, FNBP1, FOXL1, FOXP1, FOXRED2, FRMD4A, FRMD6, FSCN1, FUBP1, FUOM, FUS, FZD7, GADD45GIP1, GAL3ST4, GALE, GALNT10, GALNT6, GAR1, GARS1, GATB, GATD1, GBP1, GBP2, GBP3, GBP4, GDAP1, GFRA1, GFUS, GGACT, GHR, GINS3, GINS4, GIPC1, GIT2, GJC1, GLIPR1, GLIPR2, GLO1, GLRX3, GMFB, GNAI3, GNB4, GNG2, GNG4, GNPNAT1, GOT1, GPALPP1, GPATCH2, GPR153, GPR183, GRAMD1C, GRSF1, GSKIP, GSS, GTF2H1, GTF2H3, GTF3A, GTF3C6, GTPBP8, GXYLT1, HACD4, HARS1, HAS2, HDAC1, HDAC8, HDAC9, HDDC2, HDX, HEBP2, HEG1, HELLS, HENMT1, HFE, HHAT, HLCS, HMCN1, HMGA1, HMGCS1, HNMT, HNRNPA3, HNRNPD, HNRNPK, HNRNPM, HNRNPU, HOMER3, HPRT1, HRAS, HRH1, HSBP1, HSD17B1, HSD17B10, HSP90AA1, HSPA8, HSPB1, HSPB8, HYCC1, HYI, IARS1, IDNK, IER5, IFI16, IFI27, IFI27L2, IFI35, IFIT1, IFIT2, IFIT3, IFIT5, IFT22, IFT25, IFT80, IFT88, IGDCC4, IGF2BP3, IKBIP, IL17RC, IL7R, ILF3, ILK, INA, ING3, INHBE, INMT, INTS13, INTS4, INTS9, IPO5, IPO9, IQCK, IQGAP1, IRAG1, IRF1, ISG15, ITGA3, ITGA5, ITGA6, ITGB1BP1, ITGBL1, ITPA, ITSN1, IVD, JAZF1, JCAD, JHY, JMJD4, JPT1, JPT2, KATNA1, KATNAL1, KAZN, KCNH2, KCNMA1, KCTD10, KCTD15, KCTD9, KDM1B, KDM4A, KHDRBS1, KHDRBS3, KIAA1549L, KIF15, KIF1B, KIF26B, KIF3C, KLF12, KLF2, KLF5, KLHL5, KMT5A, KPNA6, KPNB1, KRABD4, KRAS, KRT18, KRT19, L1CAM, LACTB, LASP1, LCLAT1, LDLR, LGALS3, LIMA1, LIMD1, LIMS2, LIPA, LLGL1, LMBR1, LMNA, LMO7, LOXL1, LOXL4, LPIN1, LRFN5, LRRC1, LRRC14, LRRC17, LRRC49, LRRFIP1, LRRN4CL, LSS, LXN, LY96, LYRM2, LYSMD2, LZIC, MAGED2, MAGOHB, MAN1A2, MANSC1, MAP1A, MAP1B, MAP1S, MAP3K20, MAP3K7CL, MAP4, MAP4K5, MAP9, MAPDA, MAPK12, MAPK13, MAPK1IP1L, MAPKAP1, MAPRE2, MAT2A, MATN2, MAVS, MB21D2, MBD2, MBOAT2, MCM10, MCUB, ME1, ME3, MEAK7, MED7, MEDAG, MEF2C, MELK, MEST, MET, METTL2B, METTL6, MFAP2, MFSD1, MGARP, MGLL, MGMT, MGST2, MIB1, MICAL1, MICAL2, MICU2, MKKS, MLH1, MLLT11, MMS22L, MOB3A, MORC4, MOV10, MPDU1, MPRIP, MPZL1, MPZL3, MR1, MRGPRF, MRPL1, MRPL11, MRPL15, MRPL23, MRPL28, MRPL43, MRPS16, MRPS18C, MRPS7, MRS2, MSH2, MSMO1, MSN, MSRA, MSRB2, MSRB3, MTA3, MTCH2, MTF2, MTMR1, MTMR11, MXRA5, MYADM, MYEF2, MYH10, MYL12A, MYL6, MYL6B, MYL9, MYLK, MYO1B, MYO1C, MYO5A, NACAD, NAP1L1, NAV1, NBN, NCALD, NCBP1, NCBP3, NCOA1, NDRG3, NDST1, NDUFB7, NECAP2, NEDD1, NEDD4L, NEDD9, NELFCD, NEO1, NES, NET1, NEXN, NF1, NF2, NFE2L3, NFKB1, NFKBIE, NHLRC1, NIBAN1, NIBAN2, NICN1, NIN, NIP7, NIPSNAP1, NIPSNAP3A, NLRC5, NLRP1, NME4, NMI, NMNAT2, NOL9, NOTCH1, NOX4, NPRL3, NRAS, NREP, NRIP3, NRXN3, NSUN2, NT5C2, NTAN1, NTM, NTN4, NUAK1, NUBPL, NUCKS1, NUP107, NUP62, NUP88, NUPR1, NUTF2, NXPE3, OAS3, OAZ2, OBSL1, OCIAD2, ODF2L, OGG1, OLFML3, OLR1, OPTN, ORAI2, OSBPL3, OXCT1, OXSR1, OXTR, P2RX4, PAF1, PAFAH1B3, PAIP1, PAK1, PALLD, PALS2, PAN3, PANX1, PAOX, PAPOLA, PAPSS1, PAPSS2, PARD6G, PARP1, PARP14, PARP3, PARP9, PARVA, PBDC1, PBRM1, PCBD2, PCBP4, PCDH10, PCDH7, PCLAF, PCNX2, PCYT1A, PDCL3, PDE1C, PDE5A, PDE7A, PDE9A, PDGFA, PDGFC, PDHA1, PDHB, PDLIM2, PDLIM4, PDLIM5, PDLIM7, PDP1, PDSS1, PDZD11, PDZRN3, PEAK1, PEAR1, PEX10, PFDN1, PFKFB3, PFKFB4, PFKP, PFN1, PFN2, PGAP4, PGBD1, PGK1, PGLS, PGM5, PGPEP1, PHB1, PHGDH, PHKB, PHLDA2, PHLDB1, PHLPP2, PHPT1, PHTF1, PHTF2, PIEZO1, PIF1, PIGB, PIGF, PIGM, PIMREG, PIP4K2A, PIP5K1C, PITPNB, PITX1, PKD2, PKM, PLAAT4, PLCB1, PLCH1, PLEKHA4, PLEKHG4, PLIN3, PLPP1, PLPP2, PLS3, PLXNA1, PM20D2, PMVK, PNMA1, PNPLA4, PODXL, POLR3G, POLR3H, POP1, POSTN, PPFIBP1, PPFIBP2, PPHLN1, PPIL1, PPIP5K1, PPM1F, PPME1, PPP1CA, PPP1R14B, PPP2R3A, PPP3CB, PPP4C, PPP4R1, PRDM8, PRDX6, PRELID2, PREPL, PRICKLE1, PRIM2, PRKAG2, PRMT1, PRMT2, PRMT7, PROCR, PRR16, PRR5L, PRSS23, PRSS3, PRSS35, PRTFDC1, PRXL2C, PSAT1, PSEN2, PSMA1, PSMB7, PSMC3, PSMD14, PSMD2, PSME3, PSPC1, PSPH, PSTPIP2, PTGER4, PTGFRN, PTGR3, PTMS, PTPN9, PTPRB, PTPRD, PTPRF, PUS7L, PWP1, PWWP3A, PXMP2, PXN, PYCARD, QDPR, QPRT, QTMAN, RAB35, RAB3B, RAB8A, RAB9B, RABEP1, RABEP2, RABGAP1L, RAC1, RAD18, RAD23B, RAD51B, RAD54B, RALB, RALGDS, RALGPS2, RAN, RANBP3, RAP1GDS1, RAPH1, RASA1, RASAL2, RASSF2, RBBP9, RBKS, RBM3, RBMS3, RBMX, RBPMS2, RCAN1, RCAN2, RCAN3, REX1BD, RFC3, RFX5, RGS20, RGS4, RHBDF1, RHNO1, RHOBTB3, RHOC, RHOJ, RIGI, RIMKLB, RMI1, RMP64, RNF170, RNFT1, RNLS, ROGDI, RP2, RPE, RPL27A, RPL35A, RPS14, RPS6KA6, RPS6KC1, RRP1, RRP7A, RSU1, RTKN2, RTN4, RUFY3, RUNX1T1, RWDD3, S100A10, S100A11, S100A13, S100A16, S100A3, S100A4, S1PR1, SAMD12, SAMD3, SAMD9, SAMD9L, SAMHD1, SCD, SCFD1, SCLT1, SCN9A, SCUBE3, SDC1, SDC3, SDC4, SEC14L1, SEL1L3, SELENOP, SELENOW, SEMA3C, SEMA4F, SEPTIN11, SEPTIN2, SEPTIN6, SEPTIN8, SERP2, SERPINB6, SERPINB7, SERPINB8, SERPINB9, SERPINE1, SERPINH1, SERTAD3, SERTAD4, SFPQ, SFT2D2, SGCD, SGCE, SGMS2, SH2B3, SH2D4A, SH3BGRL, SH3BGRL3, SH3BP2, SH3BP4, SH3D19, SHB, SHC1, SHCBP1, SHFL, SHMT2, SHROOM3, SKA2, SLC12A2, SLC14A1, SLC16A3, SLC16A4, SLC18B1, SLC22A4, SLC25A43, SLC30A6, SLC35B4, SLC35G1, SLC36A1, SLC38A4, SLC38A5, SLC38A6, SLC38A9, SLC4A2, SLC66A3, SLC7A6, SLC9A7, SLCO3A1, SLF2, SLIT2, SMAGP, SMARCA1, SMARCE1, SMC3, SMC6, SMIM7, SMS, SMTN, SMYD2, SNAI2, SNF8, SNRNP25, SNRNP35, SNRPD1, SNX29, SNX6, SNX7, SNX8, SOCS1, SOCS5, SOCS6, SP100, SP110, SPA17, SPATS2L, SPCS3, SPDL1, SPEG, SPOCD1, SPRED1, SPTAN1, SPTBN1, SREBF2, SRI, SRR, SRSF1, SRSF2, SRSF5, SRSF6, SS18, SSBP4, SSTR1, SSX2IP, ST3GAL2, ST6GAL1, ST6GALNAC5, ST6GALNAC6, ST7L, STARD4, STAT6, STEAP3, STIL, STK10, STK17A, STK39, STMN1, STMN3, STRA6, STRN, STX2, STXBP5, SUB1, SUDS3, SULF1, SUMO3, SUPT7L, SUSD1, SUSD5, SVBP, SWAP70, SYDE1, SYNC, SYNCRIP, SYNE1, SYNJ2BP, SYNPO, SYNPO2, SYNPO2L, SYT11, SYTL5, TADA3, TAF1B, TAF9B, TAGLN, TAGLN2, TANC1, TBC1D19, TBC1D9, TBCB, TBCEL, TBL1XR1, TBXA2R, TCEA3, TCEAL7, TCF3, TCF7L1, TCF7L2, TCP1, TCTA, TEAD2, TEAD3, TEFM, TEK, TENM4, TENT5B, TENT5C, TES, TEX261, TFDP1, TFDP2, TGFB1I1, TGFBR2, TGIF2, THBS1, THBS3, THEM4, THOC7, THY1, TIPIN, TLN1, TMEM106C, TMEM135, TMEM14A, TMEM14B, TMEM154, TMEM165, TMEM17, TMEM171, TMEM177, TMEM200A, TMEM234, TMEM237, TMEM44, TMEM50A, TMEM52B, TMEM54, TMOD2, TMOD3, TNC, TNFRSF19, TNFSF4, TNS1, TNS3, TOMM34, TOMM40L, TOP6BL, TP53I3, TPD52L1, TPGS2, TPM1, TPM2, TPM3, TPM4, TPMT, TPP2, TRA2A, TRA2B, TRAF5, TRAK1, TRAK2, TRAM2, TRAPPC5, TRDMT1, TRERF1, TRHDE, TRIB2, TRIM14, TRIM22, TRIM32, TRIM59, TRIM6, TRIM8, TRIO, TRIOBP, TRIP6, TRNAU1AP, TRNP1, TRO, TRPV2, TSEN15, TSHZ3, TSPAN17, TSPO, TTC27, TTC28, TTC7B, TTF2, TTLL11, TTPAL, TUBA1A, TUBA1B, TUBA1C, TUBB2A, TUBB4B, TUBB6, TUFT1, TWF2, TXNDC17, TXNDC9, TXNRD2, TYRO3, U2SURP, UACA, UBA6, UBE2J1, UBE2N, UBE2Q1, UBXN8, UCHL1, UCHL3, UCK2, UFD1, UGCG, UGP2, UNC13A, UQCRC1, UROD, UROS, USP10, USP13, USP15, USP44, USP54, UTRN, VANGL1, VASP, VCL, VEGFC, VEPH1, VEZT, VPS29, VPS35, VPS35L, VSIR, VTA1, WARS1, WASF3, WDR1, WDR41, WDR77, WNK4, WNT2, WSB2, XAF1, YAP1, YTHDC2, YWHAB, YWHAH, YWHAZ, ZBED3, ZBTB46, ZC3H14, ZC3H7A, ZC3H7B, ZC3HC1, ZC4H2, ZDHHC2, ZDHHC6, ZFHX4, ZFTA, ZHX1, ZMYM4, ZMYM6, ZNF112, ZNF135, ZNF300, ZNF365, ZNF37A, ZNF436, ZNF439, ZNF469, ZNF512, ZNF513, ZNF561, ZNF562, ZNF594, ZNF605, ZNF608, ZNF655, ZNF69, ZNF703, ZNF711, ZNF772, ZNF789, ZNFX1, ZSCAN26, ZSCAN9, ZWILCH, ZWINT

Column: cddis20161x4.xls-c-Gene_Symbol
Caption: Click here for additional data file
Genes (841): AASS, ABCC3, ABCC9, ABHD17B, ABHD17C, ABHD2, ABHD4, ABL1, ABTB2, ACKR3, ACSL1, ACSL4, ACVR2A, ACVR2B, ADAMTS3, ADAMTS4, ADAMTS5, ADAMTS9, ADARB1, ADHFE1, ADRA2C, ADSS1, AGER, AGPAT4, AHCYL2, AIRIM, AKAP1, AKR1C1, AKR1C2, ALDH1L1, ALDH2, ALDH3A2, ALDH3B1, ALDH6A1, ALDH8A1, AMPH, ANAPC16, ANGEL1, ANGEL2, ANGPT1, ANGPTL2, ANKRD10, ANKRD16, ANKRD42, ANKZF1, ANTXR1, AOC2, APOE, AQP8, ARG2, ARHGAP24, ARHGAP6, ARHGEF19, ARHGEF26, ARSG, ARSK, ASAH1, ATL2, ATOH8, ATP13A3, ATP2A2, ATP6V0B, ATXN1, AUH, AUP1, AVPI1, AXIN2, B4GALT3, BAMBI, BBS2, BCL2L11, BCL6, BCL7A, BEX2, BMP2, BMP6, BPNT2, BSG, BTG1, C14orf93, C15orf61, C16orf46, C17orf58, C1GALT1C1, C1orf21, C2CD2L, C3, C6orf136, C9orf72, CAB39L, CACNA1G, CALHM6, CAMKK1, CAMLG, CAPN7, CAT, CCDC117, CCDC68, CCDC69, CCNY, CD1D, CD59, CD68, CD83, CDC16, CDC37L1, CDH11, CDKN1B, CDKN1C, CDR2, CEBPA, CEBPB, CEBPD, CELSR2, CEP350, CEP44, CEP57, CERS6, CERT1, CFD, CFH, CGA, CHGB, CHMP1B, CHRDL1, CHST11, CHST7, CHSY1, CIMAP1B, CLCN5, CLDND1, CLDND2, CLK1, CLN5, CLN8, CLU, CMIP, CNBP, CNNM3, CNOT6L, CNTN4, COA5, COASY, COCH, COL15A1, COL18A1, COMP, COQ10B, COQ8A, CPEB4, CPT1A, CRADD, CREBRF, CREBZF, CREG1, CRELD1, CRISPLD2, CRLF1, CRTAP, CRTC3, CRY1, CRYL1, CSGALNACT1, CSGALNACT2, CSNK2A2, CST2, CTH, CTSD, CTSF, CUL4B, CUX1, CWF19L2, CXCL8, CXCR4, CYP1A1, CYP1B1, CYP27A1, DBT, DCAF16, DCP1A, DCXR, DENND5B, DEPDC7, DEPP1, DERL1, DGKE, DHRS3, DIPK2A, DIRAS2, DLG5, DMKN, DMXL1, DNAJB9, DNAJC1, DNAJC24, DNER, DPH2, DR1, DRAM2, DUSP16, DUSP4, EAF2, EDNRA, EDNRB, EFNA3, EGFR, EIF1AX, EIF2AK3, EMILIN2, ENO3, EPHB6, EPHX1, EPYC, ERBIN, EREG, ESRRA, ETNK1, EVA1C, FAM117B, FAM120C, FAM131A, FAM167A, FAM174A, FAM20A, FAM219B, FAM24B, FAM43A, FAM53B, FAM89A, FAS, FBLN1, FBXO21, FBXO32, FBXO45, FGF7, FGF9, FHL1, FKBP7, FMOD, FNBP4, FNDC3A, FOSL2, FOXF1, FOXO1, FOXQ1, FRAT2, FREM2, FSTL3, FSTL4, FYN, FYRD1, FZD5, FZR1, GAA, GAB2, GABARAPL1, GALNT15, GATAD1, GCAT, GDF15, GFPT1, GFPT2, GGT5, GID4, GIGYF2, GK, GLCCI1, GLG1, GLIS1, GLIS3, GLUL, GNAI1, GNPDA1, GOLT1B, GORASP1, GPC6, GPD2, GPR137B, GPX3, GRAMD1A, GRIA4, GSDMB, GSE1, GTF2IRD1, GUSB, H2AC25, H6PD, HAGH, HAMP, HAND2, HAPLN3, HAUS3, HBP1, HDAC4, HDAC6, HECA, HES4, HES6, HIPK2, HIPK3, HLA-A, HLA-C, HLA-E, HLX, HMGB1, HMGN3, HOXA4, HOXA5, HPD, HS6ST1, HSD11B1, HSF2, HSPBAP1, HTRA1, HTRA3, HYKK, ID3, ID4, IFI6, IFITM10, IFNGR1, IFRD1, IGF1, IGFBP1, IGFBP4, IGFBP6, IKZF5, IL11, IL13RA2, IL15, IL1R1, IL20, IL33R, IMMP2L, ING1, INSR, IRAK2, IRF2BP2, IRS2, ITFG1, ITM2B, ITPR1, ITPRIP, JAG1, JARID2, JMY, JPH1, KAT8, KBTBD3, KBTBD6, KCNAB3, KCNE4, KCNJ14, KCNJ8, KCNK1, KCNK3, KDR, KDSR, KHDC4, KHNYN, KIAA0319L, KIAA1328, KIF21A, KIZ, KLF15, KLF3, KLHL15, KLHL2, KLHL21, KLHL24, KLHL26, KLHL28, KRTAP5-4, LARP1B, LATS2, LAYN, LEAP2, LEFTY2, LEPR, LETMD1, LGMN, LIAS, LIMCH1, LIN52, LITAF, LMAN1, LONRF2, LPAR1, LPCAT2, LRP4, LRP8, LRPAP1, LRRC23, LRRC58, LSAMP, LSMEM1, LTBP1, LYPD3, MAFB, MAFG, MAFK, MAMLD1, MAN2A2, MAN2B1, MANBA, MAOA, MAOB, MAP3K4, MAP7, MAP7D3, MAPK10, MAPK4, MASP1, MBD4, MCC, MCEE, METRNL, METTL25B, MFSD2A, MIA2, MIA3, MICA, MIF4GD, MKX, MLPH, MMD, MMP10, MMP14, MMP2, MMP3, MOB3B, MOGS, MRPS25, MRRF, MT1A, MT1F, MT1G, MT1H, MT1M, MT1X, MT3, MTHFD2L, MXD1, MYLIP, NAAA, NAXD, NCDN, NDEL1, NDRG1, NDUFS2, NEU1, NFATC2, NFATC4, NFIL3, NFKBIA, NFYB, NHLRC3, NID1, NIPA1, NKD2, NOAZFP, NPC1, NPC2, NPR1, NPR3, NPTX1, NR2C2AP, NR4A1, NR4A2, NR4A3, NT5M, NUFIP2, OCEL1, OR2M7, OSGIN2, OSMR, OSR2, OTUD1, OTULIN, OVGP1, OXA1L, OXNAD1, P2RY14, P3H2, P4HA3, P4HTM, PABPC4, PAN2, PANK1, PAPPA, PARM1, PAWR, PAXBP1, PBX1, PC, PCID2, PCK1, PCMTD1, PCSK1, PCSK5, PDE4B, PDGFRA, PDK4, PDXDC1, PDZD8, PEG10, PENK, PERP, PGAP1, PGM2L1, PGM3, PGRMC1, PHYH, PI15, PID1, PIGA, PIGL, PIGT, PIK3R1, PIM3, PIP4P1, PITPNC1, PLAG1, PLAUR, PLD1, PLEKHA3, PLPP3, PLPPR4, PLSCR1, PMEPA1, PNISR, PNKD, POLR1C, POLR3E, POLRMT, PPARA, PPARG, PPARGC1A, PPAT, PPIL6, PPM1A, PPP4R2, PPTC7, PRDM1, PRDM12, PRDM2, PRG2, PRICKLE3, PRKAB2, PRKAR1A, PRKAR2B, PRL, PROK1, PROSER2, PRPS2, PRRG1, PRSS53, PRUNE1, PRXL2A, PSTK, PTGES, PTGFR, PTGS1, PTHLH, PTP4A1, PTPRG, PTPRM, PTPRN, PWWP3B, PXYLP1, QKI, RAB20, RAB21, RAB31, RAB38, RAB3A, RAD52, RAMP1, RASD1, RASL10B, RASL11B, RASSF4, RASSF8, RBBP6, RBM33, RBP4, RCL1, REL, RELL1, REN, RGCC, RGS16, RHEB, RHOB, RHOBTB2, RIMS2, RIPOR3, RNF13, RNF144A, RNF182, RNMT, RORA, RORB, RPAIN, RPL10L, RPL31, RPL32, RPP25, RPS6KA2, RRP1B, RSBN1, RSPO1, RSPO3, RSRC2, SALL1, SAT1, SAT2, SAXO4, SAXO6, SBSN, SC5D, SCARA5, SCML1, SCRG1, SDE2, SDHAF1, SDHAF4, SDK1, SEC62, SECISBP2L, SERPINC1, SERPINF1, SESN1, SESTD1, SEZ6L2, SF3B3, SFRP1, SGTB, SH3BGR, SH3BGRL2, SH3BP5, SH3PXD2A, SIAH2, SIK1, SIK2, SIK3, SINHCAF, SIX4, SLC11A2, SLC15A2, SLC16A14, SLC16A6, SLC17A5, SLC19A2, SLC19A3, SLC1A2, SLC22A17, SLC23A2, SLC25A19, SLC25A25, SLC25A33, SLC25A38, SLC27A2, SLC2A12, SLC2A13, SLC30A5, SLC31A1, SLC35A2, SLC37A3, SLC39A11, SLC3A2, SLC40A1, SLC46A1, SLC47A1, SLC49A4, SLC6A6, SLC7A2, SLC7A8, SLCO2A1, SMAD9, SMCO4, SMOX, SMPDL3A, SMU1, SMURF1, SNAP25, SNRPA1, SNTB1, SNX13, SNX31, SPAG4, SPICE1, SPIN3, SPRYD3, SPSB3, SPTSSA, SPTY2D1, SRPX, SSBP3, SSR1, SST, ST3GAL1, ST3GAL5, STAT5A, STAT5B, STC1, STC2, STK16, STK17B, STK3, STOM, STON1, STXBP1, SULF2, SUSD2, SUSD6, SYCP2L, SYNDIG1L, SYNGR2, SYVN1, TAB3, TADA2B, TAF3, TAF5, TBC1D15, TBC1D2B, TBC1D8, TBL2, TBX3, TDP2, TDRP, TERF2IP, TESK2, TFAP2C, TFPI, TFPI2, TGDS, TGFBR3, TGIF1, THAP3, THBS2, THEMIS2, TIMP3, TIPARP, TLE2, TLE3, TLE6, TM4SF1, TMED4, TMEM106B, TMEM120B, TMEM132A, TMEM140, TMEM167B, TMEM208, TMEM245, TMEM38B, TMEM41B, TMEM59L, TMF1, TMOD1, TNFSF13B, TNPO1, TOM1, TPCN1, TPP1, TPRA1, TRABD2A, TREM1, TRIM23, TRIM4, TRIQK, TRPM3, TSC22D3, TSKU, TSPAN12, TTC14, TTC39C, TUBD1, TUBE1, TUBGCP3, TWIST1, TWIST2, TXNDC16, UBN2, UBOX5, ULK1, UNC5CL, UPF1, URB1, USP36, USP46, UST, VAMP4, VASH2, VCPKMT, VGLL4, VTN, WDR24, WDR86, WHAMM, WHRN, WIPI1, WLS, WNT1, WNT10A, WNT4, WT1, YIPF6, YPEL1, YPEL4, YRDC, YY1, ZBED1, ZBTB16, ZBTB33, ZBTB38, ZCCHC2, ZCCHC7, ZDHHC14, ZFYVE27, ZHX2, ZMAT4, ZNF226, ZNF230, ZNF24, ZNF277, ZNF331, ZNF397, ZNF451, ZNF468, ZNF567, ZNF570, ZNF585A, ZNF672, ZNF805, ZNF836, ZNF880, ZRANB1, ZUP1, ZXDC

Column: cddis20161x4.xls-c-Ensembl
Caption: Click here for additional data file
Genes (792): AASS, ABCC3, ABCC9, ABHD17B, ABHD17C, ABHD2, ABHD4, ABL1, ABTB2, ACKR3, ACSL1, ACSL4, ACVR2A, ADAMTS3, ADAMTS4, ADAMTS5, ADAMTS9, ADARB1, ADHFE1, ADRA2C, ADSS1, AGPAT4, AHCYL2, AIRIM, AKAP1, AKR1C1, AKR1C2, ALDH1L1, ALDH2, ALDH3A2, ALDH3B1, ALDH6A1, ALDH8A1, ALKBH5, AMPH, ANGEL1, ANGEL2, ANGPT1, ANGPTL2, ANKRD10, ANKRD42, ANKZF1, ANTXR1, AOC2, APOE, AQP8, ARG2, ARHGAP24, ARHGAP6, ARHGEF19, ARHGEF26, ARSK, ASAH1, ATL2, ATP13A3, ATP2A2, ATP6V0B, ATXN1, AUH, AVPI1, AXIN2, B4GALT3, B4GAT1, BAMBI, BBS2, BCL2L11, BCL6, BCL7A, BEX2, BMP2, BMP6, BPNT2, BSG, C14orf93, C15orf61, C1GALT1C1, C1orf21, C2CD2L, C3, C9orf72, CAB39L, CACNA1G, CALHM6, CAMKK1, CAMLG, CAPN7, CAT, CCDC117, CCDC68, CCDC69, CCNY, CD1D, CD68, CD83, CDC16, CDC37L1, CDH11, CDKN1B, CDKN1C, CDR2, CEBPB, CEBPD, CELSR2, CEP350, CEP44, CERS6, CFD, CFH, CGA, CHGB, CHMP1B, CHRDL1, CHST11, CHST7, CHSY1, CIMAP1B, CLCN5, CLDND1, CLDND2, CLK1, CLN5, CLN8, CLU, CNOT6L, CNTN4, COA5, COASY, COCH, COL15A1, COL18A1, COMP, COQ10B, COQ8A, CPEB4, CPT1A, CRADD, CREB5, CREBRF, CREBZF, CREG1, CRELD1, CRISPLD2, CRLF1, CRTC3, CRY1, CRYL1, CSGALNACT1, CSGALNACT2, CSNK2A2, CST2, CTH, CTSD, CTSF, CUL4B, CWF19L2, CXCL8, CXCR4, CYP1A1, CYP1B1, CYP27A1, DCAF16, DCXR, DENND5B, DEPDC7, DEPP1, DERL1, DGKE, DHRS3, DIPK2A, DIRAS2, DLG5, DMKN, DMXL1, DNAJB9, DNAJC1, DNAJC25, DNER, DPH2, DR1, DRAM2, DUSP16, DUSP4, EAF2, EDNRA, EDNRB, EGFR, EIF1AX, EIF2AK3, ELMOD1, EMILIN2, ENO3, EPHX1, EPYC, ERBIN, EREG, ESRRA, EVA1C, FAM117B, FAM120C, FAM131A, FAM167A, FAM174A, FAM20A, FAM219B, FAM24B, FAM43A, FAM53B, FAM89A, FAS, FBLN1, FBXO21, FBXO32, FBXO45, FGF7, FGF9, FHL1, FKBP7, FMOD, FNBP4, FNDC3A, FOSL2, FOXF1, FOXO1, FOXQ1, FRAT2, FREM2, FSTL3, FSTL4, FYN, FYRD1, FZD5, FZR1, GAA, GAB2, GABARAPL1, GALNT15, GATAD1, GCAT, GDF15, GFPT1, GFPT2, GGT5, GID4, GIGYF2, GK, GLCCI1, GLIS1, GLIS3, GLUL, GNAI1, GNL3, GNPDA1, GOLT1B, GORASP1, GPD2, GPR137B, GPX3, GRAMD1A, GRIA4, GSDMB, GSE1, GUSB, H2AC25, H6PD, HAGH, HAMP, HAND2, HAPLN3, HAUS3, HBP1, HDAC4, HDAC6, HECA, HES4, HES6, HIPK2, HIPK3, HLX, HMGN3, HOXA4, HOXA5, HPD, HS6ST1, HSD11B1, HSF2, HSPBAP1, HTRA1, HTRA3, HYKK, ID3, ID4, IFI6, IFITM10, IFNGR1, IFRD1, IGF1, IGF2, IGFBP1, IGFBP4, IGFBP6, IKZF5, IL11, IL13RA2, IL15, IL1R1, IL20, IL33R, IMMP2L, ING1, INSR, IRAK2, IRF2BP2, IRS2, ITFG1, ITM2B, ITPR1, ITPRIP, JAG1, JARID2, JMY, JPH1, KAT8, KBTBD3, KBTBD6, KCNAB3, KCNE4, KCNJ14, KCNJ8, KCNK1, KCNK3, KDR, KDSR, KHDC4, KHNYN, KIAA0319L, KIAA1328, KIF21A, KIZ, KLF15, KLF3, KLHL15, KLHL2, KLHL21, KLHL26, KRTAP5-4, LARP1B, LATS2, LAYN, LEAP2, LEFTY2, LEPR, LETMD1, LGMN, LIAS, LIMCH1, LIN52, LITAF, LMAN1, LONRF2, LPAR1, LPCAT2, LRP4, LRP8, LRPAP1, LRRC23, LRRC58, LSAMP, LSMEM1, LTBP1, LYPD3, MAFB, MAFG, MAFK, MAMLD1, MAN2A2, MAN2B1, MANBA, MAOA, MAOB, MAP3K4, MAP7, MAP7D3, MAPK10, MASP1, MBD4, MCC, MCEE, METRNL, METTL25B, MFSD2A, MIA2, MIA3, MIF4GD, MKX, MLPH, MMD, MMP10, MMP14, MMP2, MOB3B, MOGS, MRPS25, MRRF, MT1F, MT1G, MT1H, MT1M, MT3, MTHFD2L, MXD1, MYLIP, NAAA, NCDN, NDEL1, NDRG1, NDUFS2, NFATC2, NFATC4, NFIL3, NFKBIA, NFYB, NHLRC3, NID1, NIPA1, NKD2, NOAZFP, NPC1, NPC2, NPR1, NPTX1, NR2C2AP, NR4A1, NR4A2, NR4A3, NT5M, NUDT4, NUFIP2, OCEL1, OR2M7, OSGIN2, OSMR, OSR2, OTUD1, OTULIN, OVGP1, OXA1L, OXNAD1, P2RY14, P3H2, P4HA3, P4HTM, PABPC4, PAN2, PANK1, PAPPA, PARM1, PAWR, PBX1, PC, PCID2, PCK1, PCMTD1, PCSK1, PCSK5, PDE4B, PDGFRA, PDK4, PDXDC1, PDZD8, PEG10, PENK, PGAP1, PGM2L1, PGM3, PGRMC1, PHYH, PI15, PID1, PIGA, PIGL, PIGT, PIK3R1, PIM3, PIP4P1, PITPNC1, PLAG1, PLAUR, PLD1, PLEKHA3, PLIN2, PLPP3, PLPPR4, PLSCR1, PMEPA1, PNISR, PNKD, POLR1C, POLR3E, POLRMT, PPARA, PPARG, PPARGC1A, PPAT, PPIL6, PPM1A, PPP4R2, PPTC7, PRDM1, PRDM12, PRDM2, PRICKLE3, PRKAB2, PRKAR1A, PRKAR2B, PRL, PROK1, PROSER2, PRPS2, PRRG1, PRUNE1, PRXL2A, PSTK, PTGS1, PTHLH, PTP4A1, PTPRG, PTPRM, PTPRN, PWWP3B, PXYLP1, QKI, RAB20, RAB21, RAB31, RAB38, RAB3A, RABGGTB, RAD52, RAMP1, RASD1, RASL11B, RASSF4, RASSF8, RBBP6, RBM33, RBP4, RCL1, REL, REN, RGCC, RGS16, RHEB, RHOB, RHOBTB2, RIMS2, RIPOR3, RNF13, RNF144A, RNF182, RNMT, RORA, RORB, RPAIN, RPL10L, RPL31, RPL32, RPL37, RPP25, RPS6KA2, RRP1B, RSBN1, RSPO1, RSPO3, RSRC2, SALL1, SAT1, SAT2, SAXO4, SAXO6, SBSN, SCARA5, SCML1, SCRG1, SDCBP2, SDE2, SDHAF1, SDHAF4, SDK1, SEC62, SECISBP2L, SERPINC1, SERPINF1, SESN1, SESTD1, SEZ6L2, SFRP1, SGTB, SH3BGR, SH3BGRL2, SH3BP5, SH3PXD2A, SIAH2, SIK1, SIK2, SIK3, SINHCAF, SIX4, SLC11A2, SLC15A2, SLC16A14, SLC17A5, SLC19A2, SLC19A3, SLC1A2, SLC22A17, SLC23A2, SLC25A19, SLC25A25, SLC25A33, SLC25A38, SLC27A2, SLC2A12, SLC2A13, SLC30A5, SLC31A1, SLC35A2, SLC37A3, SLC39A11, SLC3A2, SLC40A1, SLC47A1, SLC49A4, SLC6A6, SLC7A2, SLC7A8, SLCO2A1, SMAD9, SMCO4, SMOX, SMPDL3A, SMU1, SMURF1, SNAP25, SNRPA1, SNTB1, SNX31, SPAG4, SPICE1, SPRYD3, SPSB3, SPTSSA, SPTY2D1, SRPX, SSBP3, SSR1, SST, ST3GAL1, ST3GAL5, STAT5A, STAT5B, STC1, STC2, STK16, STK17B, STK3, STOM, STON1, STXBP1, SULF2, SUSD2, SUSD6, SYCP2L, SYNDIG1L, SYNGR2, SYVN1, TAB3, TADA2B, TAF1D, TAF3, TAF5, TBC1D15, TBC1D2B, TBX3, TDP2, TDRP, TERF2IP, TESK2, TFAP2C, TFPI, TFPI2, TGDS, TGFBI, TGFBR3, TGIF1, THAP3, THBS2, THEMIS2, TIMP3, TIPARP, TLE2, TLE3, TLE6, TM4SF1, TMED4, TMEM106B, TMEM120B, TMEM132A, TMEM140, TMEM167B, TMEM183A, TMEM208, TMEM245, TMEM38B, TMEM41B, TMEM59L, TMF1, TMOD1, TNFSF13B, TNPO1, TOM1, TPCN1, TPP1, TPRA1, TRABD2A, TREM1, TRIM23, TRIM4, TRIQK, TRPM3, TSC22D3, TSKU, TSPAN12, TTC14, TTC39C, TUBD1, TUBE1, TUBGCP3, TWIST1, TWIST2, TXNDC16, UBN2, UBOX5, ULK1, UNC5CL, UPF1, URB1, USP46, UST, VAMP4, VASH2, VCPKMT, VGLL4, WDR24, WDR33, WDR86, WHAMM, WHRN, WIPI1, WLS, WNT10A, WT1, YIPF6, YPEL1, YPEL4, YRDC, ZBED1, ZBTB16, ZBTB33, ZBTB38, ZCCHC2, ZCCHC7, ZDHHC14, ZFYVE27, ZHX2, ZMAT4, ZNF226, ZNF230, ZNF24, ZNF277, ZNF331, ZNF397, ZNF451, ZNF468, ZNF567, ZNF570, ZNF585A, ZNF672, ZNF805, ZNF836, ZNF880, ZRANB1, ZUP1

Column: cddis20161a.nxml--Gene_symbol; cddis20161x5.xls-Sheet1-Gene_Symbol
Caption: analysis demonstrated that three of the differentially expressed genes were involved in multiple pathways (**Table 1c**)  Three of the nine differentially expressed genes involved in multiple pathwaysCADM1FOXO1FGF7WFDC1MMP10PCDHB2MAFZNF711SULF2
Genes (9): CADM1, FGF7, FOXO1, MAF, MMP10, PCDHB2, SULF2, WFDC1, ZNF711
